Paper: PMC8261203
Gene lists read by software from the paper's tables and supplementary files (Rummagene). Names were converted to human gene symbols, whatever the organism studied; row order is not kept.

Column: rspb.2021.0020.nxml-Table_1-Uniprot_accession
Caption: and S2. All samples, except Nun-5, displayed proteins that could be classified as host-derived (**table 1**)  Proteins assigned to the taxonomic level of carnivora or lower. (The taxonomic assignment of the protein accession is based on the peptide with the most specific taxonomy detected within a sample. Gene names are those associated with the Uniprot accession. Expression data was obtained from human homologues in GeneCards.)A0A5F4CJ36aCLPSDMBT1DPP4SERPINB6TFF2ZG16P06872aLOC475521SYCNE2QUV3CTRLCOL1A2LOC609402CaninaePNLIPCTRB2Canis lupus familiarisCanidaeSERPINF1ALBP19090a
Genes (13): ALB, CLPS, COL1A2, CTRB2, CTRL, DMBT1, DPP4, PNLIP, SERPINB6, SERPINF1, SYCN, TFF2, ZG16
